Paper: PMC7011162
Gene lists read by software from the paper's tables and supplementary files (Rummagene). Names were converted to human gene symbols, whatever the organism studied; row order is not kept.

Column: JCMM-24-2252-s001.docx-1-Gene
Caption: total of 1847 cases and 5713 controls were included in the combined analyses (Table **S1**)  Click here for additional data file
Genes (29): LPCAT2, CHST3, MUL1, ATP7B, ADGRG5, LYN, SPTY2D1, MANBAL, NDUFA10, PCGF3, XKR9, TBC1D9B, MRPL19, ZHX2, ADAT1, FLYWCH1, CABLES2, CLIC4, EMP2, HPS4, SPOCK2, SYS1, SMYD4, B3GLCT, GPRIN3, ZNF112, CRTAP, CDK10, PPAT
